Paper: PMC9437356
Source: Rummagene, which extracts columns of genes from supplementary tables. Genes are given as human symbols even where the study used another organism, and not in the table's order.

Column: fped-10-961268.nxml--Unnamed_6
Caption: 3.7 (2.0–5.5) years among ALD patients. All of the patients presented with neurological complications (**Table 3**)  Composition of primary diseases in different countries or regionsTime of durationNumber of patientsNumber/yearNon-CAH ratioMale to femaleABCD1NROB1SF-1MC2RMRAPAAASNNTAIRESAMD9CDKN1CCYP11A1TXNRD2Acquired PAIPearson syndromeAutoimmune PAIUnknown
Genes (5): ABCD1, NNT, NR0B1, NR5A1, AAAS

Column: fped-10-961268.nxml--Unnamed_0
Genes (12): CYP11A1, AIRE, NR5A1, MC2R, ABCD1, NNT, NR0B1, MRAP, AAAS, SAMD9, TXNRD2, CDKN1C
